Paper: PMC13546835
Source: Rummagene, which extracts columns of genes from supplementary tables. Genes are given as human symbols even where the study used another organism, and not in the table's order.

Column: mmc1.pdf-123-Gene_s
Genes (10): ATM, BRCA1, BRCA2, BRIP1, CHEK2, PALB2, PTEN, RAD51C, RAD51D, TP53
